Paper: PMC8753834
Source: Rummagene, which extracts columns of genes from supplementary tables. Genes are given as human symbols even where the study used another organism, and not in the table's order.

Column: 13073_2021_1010_MOESM1_ESM.xlsx-Table_S4A-Table_S4A_Comparison_of_L-scores_between_samples_with_gene_mutation_and_wild-type_samples_P-value_0_01
Caption: the number of samples/cell lines, descriptions, and relevant publications, are included in Additional file **1**  Additional file 1: Table S1-S7
Genes (32): NLRP3, LRP1B, SPATA31D1, MAGI2, ZNF423, ABCB5, SATB2, AKAP9, CCDC178, TTN, ENPP2, C2orf78, PTPRC, SLC26A7, FBXL7, MMP2, GPR158, CTNND2, TPTE, CSMD3, NOS2, MUC16, CACNA2D1, ADAMTS9, SLC9A2, DCHS2, ZFHX4, OR4C15, CNTN4, TP53, SMAD4, BMS1

Column: 13073_2021_1010_MOESM1_ESM.xlsx-Table_S4B-Table_S4B_Comparison_of_L-scores_between_samples_with_gene_amplification_and_wild-type_samples_P-value_0_01
Caption: the number of samples/cell lines, descriptions, and relevant publications, are included in Additional file **1**  Additional file 1: Table S1-S7
Genes (16): COX6C, TERT, IKZF1, EGFR, RAD21, ETV1, LIFR, MYC, EXT1, PMS2, RAC1, HEY1, IL7R, NCOA2, CARD11, NDRG1

Column: 13073_2021_1010_MOESM1_ESM.xlsx-Table_S4C-Table_S4C_Comparison_of_S-scores_between_samples_with_gene_mutation_and_wild-type_samples_P-value_0_01
Caption: the number of samples/cell lines, descriptions, and relevant publications, are included in Additional file **1**  Additional file 1: Table S1-S7
Genes (279): PRDM14, SZT2, VWF, UTRN, KCNH5, PCDHB7, CYP26B1, C7, BRWD3, MYH1, ST8SIA6, IL1RAPL1, OR2G2, GRID2, ABCA1, VCAN, FMN2, TLL1, LEPR, EPHA5, KIF2B, HCRTR2, ITPRID1, CACNA1E, ATP1A2, SPATA31D1, ZSWIM2, PCDH11X, DACH2, CACNA2D1, OR4C16, RP1, GRIA4, FAM135B, OTOGL, TP53, EP400, HDAC9, RP1L1, WSCD2, KCNT2, ARHGAP36, LRRTM4, RELN, MYO16, SLITRK3, UBA6, SPTBN1, EYS, INSRR, GALNT17, PDILT, BIRC6, CHAT, MARCO, LRRC7, PTCHD4, PCDHA4, RYR3, SAMD9L, MAGEC1, SORCS1, ITSN1, MASP1, MAGEC3, ATP2B3, MMP16, ZNF385D, MAGI2, LVRN, OR4K1, NRG3, UGT2B28, LRP2, PRRC2C, CDH18, POLQ, TRRAP, XIRP2, CACNA1S, ZFPM2, KEAP1, PCDH10, MMRN1, MXRA5, MUC16, USH2A, PKHD1, ANK1, DCHS2, CPED1, PSG8, AHNAK2, SPATA31A6, BMS1, OR8H3, PTPRC, CDH12, DNAH17, CHRM3, GALNTL6, VIRMA, NCOA6, ENPP2, ZEB2, GPR158, COL6A3, ADGRG4, POTEE, PCDHB16, WDFY3, FRAS1, OGDHL, COL15A1, OTOA, FBN2, MYOCD, PCDHB8, PTPRZ1, LYST, EPPK1, CPS1, PCDH15, CDH10, ITGA4, VEGFC, MMP2, TRPM6, TEX15, ITGAX, UGT2B11, PTPRB, ABCA10, FLG, TCHH, CYP11B1, IGSF10, ANKRD17, ACTN2, NLRP14, A2ML1, DMXL1, DISP3, TKTL2, RYR2, CNTN4, GPR139, SPTA1, BRINP1, SLITRK5, UBR4, EPHA6, GLDC, TNN, COL4A2, PLXNA4, TLL2, CNTNAP5, HEPHL1, RIF1, CCDC141, NLRP5, KLHL4, DCAF8L1, CDH2, LRRC4C, SGIP1, TENM1, THSD7A, PCDHGA5, STK11, KALRN, RYR1, DSG1, TG, PDE4DIP, FCRL2, GLI3, SATB2, AKAP9, FLG2, ITGAD, POTEF, OR4C15, ERICH3, ABCC9, ADAMTSL3, KMT2C, KRAS, CSMD2, ZNF236, TMTC1, SCN3A, EPHB6, SCN2A, ABCB5, POM121L12, OR4C46, NCKAP5, SPEG, BCLAF1, HCFC1, LAMA2, NAV3, DCSTAMP, FRYL, GRIA2, RAD51AP2, SLIT2, ANO5, PLD1, ZNF804A, PTPRD, SLCO1B1, ADAMTS9, FSHR, ADGRB3, MUC5B, HRNR, ZBBX, COL11A1, ZNF257, NLRP3, ADGRL2, FRMPD1, TTN, PKD1L1, FER1L6, ZNF479, SLITRK4, KCNK10, ASAP1, SLC9A2, GRIN3A, NAALAD2, TPTE, GRIN2B, DNAH11, FAT4, ADAMTS12, NPY5R, PLCB4, ZFHX4, SYNE1, CDH9, FCRL3, UNC79, CCDC178, FCRL5, COL3A1, PCLO, CTNND2, CHD5, PCSK5, RIMS2, TNR, TTK, OR51V1, ANO4, LCT, ADGRL4, NR4A2, COL22A1, UMOD, SPTAN1, HCN1, ANK2, AXDND1, SI, LRP1B, KCNB2, GRIK1, TPR, NBAS, RGPD3, CSMD3, LRRIQ1, C2orf78, NLGN1

Column: 13073_2021_1010_MOESM1_ESM.xlsx-Table_S4D-Table_S4D_Comparison_of_S-scores_between_samples_with_gene_amplification_and_wild-type_samples_P-value_0_01
Caption: the number of samples/cell lines, descriptions, and relevant publications, are included in Additional file **1**  Additional file 1: Table S1-S7
Genes (12): IL7R, PMS2, MDM4, ETV1, TERT, IKZF1, ELK4, CARD11, SLC45A3, EGFR, RAC1, LIFR
